Paper: PMC12883364
Gene lists read by software from the paper's tables and supplementary files (Rummagene). Names were converted to human gene symbols, whatever the organism studied; row order is not kept.

Column: DataSheet1.pdf-0-Targets
Genes (20): HNF4A CDK2 LIMK1 ESR1 CASP3 ELANE MMP14 MMP2 CYP19A1 BCL2 MAPK8 ESR2 INSR CASP1 MME MMP1 F2 MMP13 CASP8 MMP9
